Paper: PMC4110944 (part 1 of 2)
Gene lists read by software from the paper's tables and supplementary files (Rummagene). Names were converted to human gene symbols, whatever the organism studied; row order is not kept.

Column: 1477-5956-12-41-S5.xlsx-MaxQuant_data-Unnamed_2
Caption: obtained under pervanadate-depletion conditions (Additional file 4). Dose response pull-down experiments were accomplished in Colo20**5**  Additional file 5Proteomic data. Data set of the dose response experiments  Click here for file
Genes (974): ABCD3 ABCF1 ABHD12 ABRACL ACAD9 ACADVL ACLY ACP1 ACSL1 ACSL3 ACSL5 ACTBL2 ACTL6A ACTN1 ACTN4 ADAR ADGB ADNP ADRM1 AGPS AHCY AHNAK AIFM1 AIFM2 AIMP1 AIMP2 AK2 AKR7A2 ALDH3A2 ALDOA ALG3 ALG5 ALYREF ANKRD22 ANP32B ANXA1 ANXA4 ANXA5 AP1G1 AP1M2 AP3D1 AP3S1 APEX1 APOBEC3C APRT ARCN1 ARF4 ARG1 ARGLU1 ARHGEF2 ARHGEF39 ARMCX3 ARPC4 ASF1B ASL ASPH ATP5F1A ATP5F1B ATP5F1C ATP5F1D ATP5MG ATP5MK ATP5PB ATP5PD ATP5PO AVEN B3GALT5 BAG2 BAG6 BAX BCAP31 BCAS2 BCLAF1 BID BLMH BLTP1 BLVRB BSG BTF3 BUB3 BUD13 BYSL C12orf43 C19orf33 C19orf47 C1orf35 C6orf132 C8orf82 CACYBP CAD CAMK2D CAMSAP3 CAND1 CANX CAPG CAPN1 CAPN2 CAPNS1 CAPRIN1 CAPZA1 CAPZA2 CAPZB CARS1 CASP3 CASZ1 CBX4 CBX5 CCAR1 CCAR2 CCDC137 CCDC47 CCDC59 CCNK CCT2 CCT3 CCT4 CCT5 CCT6A CCT6B CCT7 CCT8 CDC5L CDK1 CDK12 CDKN2AIP CDSN CEBPZ CEMIP CFAP20 CFAP61 CHCHD1 CISD2 CKAP2 CKAP4 CLIC1 CLTA CLTC CMC1 CMSS1 CNN2 COA3 COPA COPB1 COPB2 COPG1 COQ8A COXFA4 CPSF1 CPT1A CRKL CSE1L CSK CSMD2 CSNK2B CSTB CTNNA1 CTNNA2 CTNNB1 CTSA CTSB CTSD CTSZ CUL3 CYC1 DAD1 DAP3 DBI DCAF1 DCAF13 DCD DCXR DDB1 DDOST DDX1 DDX17 DDX18 DDX21 DDX24 DDX3X DDX3Y DDX47 DDX49 DDX5 DDX52 DDX6 DEK DHCR24 DHRS7B DHX15 DHX9 DIPK2A DKC1 DLAT DLD DLG2 DLGAP5 DLST DNAJA1 DNAJA2 DNAJA3 DNAJB1 DNAJB11 DNAJC15 DNAJC19 DNAJC3 DNAJC7 DNAJC9 DNPEP DNPH1 DPM1 DPM3 DPYSL2 DRG1 DSG1 DSP DSTN DUT DYNC1H1 EBP ECH1 ECT2 EEF1B2 EEF1D EEF1G EEF2 EFHD2 EFTUD2 EIF2B4 EIF2S1 EIF2S2 EIF3A EIF3B EIF3D EIF3E EIF3F EIF3G EIF3H EIF3I EIF3K EIF3L EIF3M EIF4A1 EIF4ENIF1 EIF4G1 EIF4G2 EIF5B EIF6 ELAVL1 ELF1 ELOB ELOC ELOVL5 EMD ENO1 EP300 EPB41L4B EPHB2 EPRS1 EPSTI1 ERAP1 ERH ESD ESF1 ESYT2 EWSR1 EXOSC10 EXOSC4 EZR FAF2 FAM120A FAM32A FAR1 FARSA FASN FASTKD2 FAU FBL FBLL1 FDFT1 FHL2 FIP1L1 FKBP11 FKBP1A FKBP8 FOXA2 FSCN1 FTO FUBP1 FUS FYN G3BP1 G3BP2 G6PD GALNT3 GANAB GAPDH GAR1 GART GATAD2A GCN1 GDI2 GLO1 GMDS GNL3L GOLT1B GOSR1 GOT1 GOT2 GPALPP1 GRB7 GRWD1 GSPT2 GSR GSS GSTP1 GTF2F1 GTF2F2 GTF2I H1-0 H1-5 H4C1 HACD3 HADHA HADHB HBZ HDAC1 HDAC6 HIRIP3 HKDC1 HMGA1 HMGB1 HMGB2 HMGB3 HMGCL HNRNPA0 HNRNPA2B1 HNRNPA3 HNRNPAB HNRNPD HNRNPF HNRNPH1 HNRNPH2 HNRNPH3 HNRNPK HNRNPL HNRNPM HNRNPR HNRNPU HNRNPUL1 HPRT1 HSD17B10 HSD17B11 HSD17B12 HSD17B4 HSP90AA1 HSP90AB1 HSP90B1 HSPA1A HSPA5 HSPA6 HSPA8 HSPA9 HSPB1 HSPBP1 HSPD1 HSPE1 HSPH1 IARS1 IDH2 ILF2 ILF3 IMP3 INTS6 IPO5 IQGAP1 IQGAP2 ISG20L2 ITGA6 ITGB4 ITPKA JPH1 JUP KARS1 KDELR1 KHDRBS1 KHSRP KIAA1958 KIF16B KIFC1 KLF5 KNL1 KPNA1 KPNA2 KPNA3 KPNB1 KRT18 KRT6B LAD1 LAMP2 LAP3 LARP4B LARS1 LAS1L LASP1 LBR LCK LCP1 LDHA LDHB LETMD1 LGALS3 LGALS3BP LGALS4 LGALS7 LMNA LMNB1 LMO7 LPCAT1 LRPPRC LRRC47 LRRC59 LSG1 LSM14A LSM14B LSM3 LYAR LYPD6B LYZ M6PR MAGT1 MAL2 MAP7 MAPK1 MARCKSL1 MARK2 MAT2A MATR3 MAX MCM3 MCM5 MCM7 MDH2 MDK MED20 MFAP1 MICU2 MIF MKI67 MMRN1 MOGS MPG MRC1 MRE11 MRM1 MRPL16 MRPL4 MRPL46 MRPL48 MRPS15 MRPS22 MRPS23 MRPS27 MRPS28 MRPS31 MRPS34 MRPS35 MRPS7 MRPS9 MSH6 MSI2 MSN MT-ATP6 MTDH MTHFD1 MTPAP MTREX MVP MYH11 MYH14 MYH9 MYL6 NACA NAP1L1 NAPRT NASP NAT10 NCAPG NCBP1 NCBP3 NDUFA8 NDUFA9 NDUFAF2 NDUFAF3 NDUFB10 NDUFB9 NDUFS3 NEFM NHP2 NIFK NME1 NMNAT1 NOB1 NOC4L NOL7 NOLC1 NONO NOP10 NOP16 NOP56 NOP58 NPEPPS NPM1 NPM3 NSMF NSUN2 NSUN5 NUCLEOLIN NUDC NUDT16L1 NUDT18 NUDT21 NUMA1 NUP153 NUP205 NUP210 NUSAP1 NXF1 OBSCN OCIAD2 OGDH OPA1 OSBPL5 OSBPL8 OSTC OTUB1 P4HB PA2G4 PABPC1 PAICS PAM16 PARP1 PBDC1 PCBP1 PCBP2 PCMT1 PCNA PDCD10 PDCD11 PDCD2L PDCD6 PDE12 PDIA3 PDIA4 PDIA5 PDIA6 PDK3 PDXP PEBP1 PELP1 PEX16 PFN1 PGAM5 PGAP1 PGK1 PGLS PHB1 PHB2 PHC2 PHF3 PHF6 PHF8 PHGDH PIK3CA PIK3CB PIK3R1 PIK3R2 PIK3R3 PIN1 PIN4 PINX1 PIP4K2C PKM PKP1 PKP2 PKP3 PLA2G2A PLD1 PLEC PLEKHA5 PLEKHA7 PLRG1 PNP POF1B POLDIP3 POLE3 POLR2H POLRMT POP1 PPA1 PPIA PPIB PPIH PPIL4 PPM1K PPP1CA PPP1CB PPP1CC PPP1R13L PPP2R1A PRDX1 PRDX2 PRDX3 PRDX4 PRDX6 PRKAG1 PRKCSH PRKDC PRMT1 PRMT5 PROCR PRPF19 PRPF3 PRPF31 PRPF4 PRPF40A PRPF8 PRRC2B PRRC2C PRTN3 PSAT1 PSMA1 PSMA2 PSMA3 PSMA5 PSMA6 PSMA7 PSMB1 PSMB2 PSMB3 PSMB4 PSMB5 PSMB6 PSMC3 PSMC5 PSMC6 PSMD1 PSMD11 PSMD14 PSMD2 PSMD3 PSME1 PSME2 PTBP1 PTCD3 PTDSS1 PTGES2 PTGES3 PTK6 PTPMT1 PTPN23 PTRH1 PUF60 PUM1 RAB11FIP1 RAB5A RAB7A RAB8A RABL6 RAC1 RACK1 RAD23B RAD51 RAE1 RAN RANGAP1 RARS1 RAVER1 RBBP4 RBBP7 RBM14 RBM3 RBM47 RBMX2 RCC2 RCN1 RDH13 RER1 RFC1 RFC2 RFC3 RFC4 RFC5 RIOK1 RNMT RO60 RPA1 RPA3 RPL10A RPL11 RPL12 RPL13 RPL13A RPL14 RPL17 RPL22 RPL23 RPL23A RPL24 RPL27 RPL27A RPL30 RPL37A RPL38 RPL7 RPL7L1 RPL9 RPLP1 RPLP2 RPN1 RPN2 RPS11 RPS12 RPS13 RPS14 RPS15 RPS15A RPS16 RPS18 RPS19 RPS20 RPS21 RPS23 RPS24 RPS25 RPS27 RPS27L RPS28 RPS29 RPS3 RPS3A RPS4X RPS5 RPS7 RPS8 RPS9 RRBP1 RRP15 RRP1B RTCB RTKN RTN4 RTRAF RUVBL1 RUVBL2 S100A10 S100A11 S100A4 S100A6 S100A8 S100A9 SACK1B SART1 SCCPDH SCG2 SCN7A SCO1 SCO2 SDAD1 SDC1 SDF2L1 SDHA SEC13 SEC16A SEC22B SEC23B SEC61A1 SEC61B SEC61G SEC63 SELENOS SEPTIN9 SERBP1 SERPINB1 SET SF1 SF3B1 SF3B2 SF3B3 SFN SFPQ SGPL1 SHMT2 SIRT7 SLC1A5 SLC25A1 SLC25A11 SLC25A13 SLC25A17 SLC25A3 SLC25A5 SLC27A4 SLC3A2 SLC47A1 SLC7A5 SLIRP SLTM SLU7 SMARCB1 SMARCC1 SMARCC2 SMARCE1 SMIM20 SND1 SNRNP200 SNRPA SNRPA1 SNRPB2 SNRPD1 SNRPD2 SNRPD3 SNRPE SNRPG SNU13 SNW1 SORD SPATA13 SPATS2 SPATS2L SPINT2 SPOUT1 SPTAN1 SPTBN1 SPTLC1 SPTY2D1 SQOR SRC SRP14 SRP68 SRP72 SRP9 SRPK1 SRPRA SRPRB SRRT SRSF1 SRSF3 SRSF6 SRSF7 SS18L2 SSB SSBP1 SSR1 SSR4 SSRP1 STAU1 STMN1 STRBP STT3A SUB1 SUPT16H SYCP1 SYNCRIP TAB3 TAF6 TAF7 TAGLN2 TALDO1 TARDBP TARS1 TBL2 TCF7 TCOF1 TCP1 TEAD1 TECR TEX10 TFAM TFB1M TFG TFRC TGFBI THAP11 THEM6 THOC2 TIMM44 TIMM50 TJP2 TKT TM9SF2 TMA16 TMCO1 TMED10 TMEM109 TMEM126A TMEM214 TMEM33 TMEM41B TMPO TNS3 TNS4 TOMM70 TOP1 TOP2A TOP2B TOR1AIP1 TPI1 TPP1 TPR TRA2B TRAM1 TRAP1 TRIM28 TRIM4 TRIM56 TRIP12 TSLIG3B TSR1 TUBA1C TUBA4A TUBAL3 TUBB TUBB3 TUFM TXN U2AF1 U2AF2 UBA1 UBAC2 UBAP2L UBASH3B UBE2L3 UBE3C UCHL5 UGDH UGT8 UQCR11 UTP15 VAPA VAPB VARS1 VAT1 VCP VDAC1 VIL1 VWA8 WASF2 WBP11 WDR5 WDR82 WTAP XPO1 XPOT XRCC3 XRCC5 XRCC6 XRN2 XTBD1 YARS1 YBX1 YWHAB YWHAE YWHAG YWHAQ YWHAZ ZC3HAV1 ZCCHC18 ZFPL1 ZFR ZMYND8 ZNF148 ZNF207 ZNF414 ZNF622 ZW10

Column: 1477-5956-12-41-S4.xlsx-MaxQuant_data-Unnamed_2
Caption: with the mixed cell lysate increases the SH2 protein abundance by a factor of **4**  Additional file 4Proteomic data. Data set of the pervanadate depletion experiments  Click here for file
Genes (958): ABCD3 ABCF1 ABHD12 ABL1 ACAD9 ACADVL ACAT1 ACLY ACP1 ACSL5 ACTL6A ACTN1 ACTN4 ADNP ADRM1 AGPS AGR2 AHCY AHNAK AIFM1 AIFM2 AIMP1 AIMP2 AK2 ALDH1A1 ALDH3A2 ALDOA ALG5 ALYREF ANKHD1 ANKRD22 ANP32A ANP32B ANTKMT ANXA1 ANXA4 ANXA5 ANXA7 AP1G1 AP3B1 AP3D1 AP3S1 APOBEC3C APRT ARCN1 ARHGDIA ARHGEF2 ARMCX3 ARPC4 ASF1B ASNS ASPH ATAD3A ATAD3B ATAD5 ATIC ATP1A1 ATP5F1A ATP5F1B ATP5F1C ATP5ME ATP5MF ATP5MG ATP5MK ATP5PB ATP5PO AUP1 AURKA AVEN B3GALT5 BAG2 BAG6 BAIAP2 BCAP31 BCAS2 BID BLM BLVRB BRI3BP BSG BTF3 BUB3 BYSL C12orf43 C19orf53 C6orf132 CAD CALR CAMK2D CAMSAP3 CAND1 CANX CAP1 CAPN1 CAPRIN1 CAPZA1 CAPZA2 CAPZB CASZ1 CAT CBX4 CC2D1A CCAR2 CCDC124 CCDC59 CCNK CCT2 CCT3 CCT4 CCT5 CCT6A CCT7 CCT8 CDC20 CDC5L CDH1 CDK9 CDKN2AIP CEMIP CFL1 CHCHD1 CHERP CHP1 CHST11 CHTF8 CIRBP CISD2 CKAP2 CKAP4 CKAP5 CKB CKMT1A CLIC1 CLTA CLTC CNDP2 COBL COPA COPB1 COPB2 COPG1 COQ8A COX20 COX6C COXFA4 CPSF1 CPSF2 CPSF7 CPT1A CRKL CSE1L CSK CSNK2B CST3 CSTB CTNNA1 CTNNB1 CTSB CTSD CYC1 DAP3 DAZAP1 DCAF13 DCAF7 DCTPP1 DCXR DDB1 DDOST DDX1 DDX17 DDX24 DDX3X DDX3Y DDX5 DDX52 DDX6 DEK DHCR24 DHCR7 DHRS7B DHX15 DHX36 DHX9 DKC1 DLAT DLD DLGAP5 DLST DNAJA1 DNAJA2 DNAJA3 DNAJB1 DNAJB11 DNAJB12 DNAJC15 DNAJC19 DNAJC3 DNAJC9 DNPH1 DNTTIP1 DPM1 DPYSL2 DRAP1 DRG1 DSG1 DSP DTX2 DUT DYNC1H1 EBP ECH1 ECT2 EDF1 EEF1B2 EEF1D EEF1G EEF2 EIF2A EIF2B4 EIF2S1 EIF2S2 EIF3A EIF3B EIF3D EIF3E EIF3F EIF3G EIF3H EIF3I EIF3K EIF3L EIF3M EIF4A1 EIF4B EIF4ENIF1 EIF4G1 EIF4G2 EIF5 EIF5B EIF6 ELAVL1 ELF1 ELOA ELOB ELOC ELOVL5 EMD ENO1 EPB41L4B EPCAM EPHB2 EPRS1 EPSTI1 ERAP1 ERH ESF1 ESS2 ESYT2 ETFA ETFB EWSR1 EXD2 EXOSC6 EZR FAF2 FAM120A FAM32A FAR1 FASN FASTKD2 FBL FDFT1 FEN1 FGD5 FIP1L1 FKBP11 FKBP8 FLNA FOCAD FOXP4 FRG1 FSAF1 FSCN1 FUBP1 FUS FUT4 G3BP1 G3BP2 G6PD GALNT3 GANAB GAPDH GART GATAD2A GATAD2B GCN1 GDI2 GIGYF2 GLG1 GMDS GNB1 GNL3L GOLGA2 GOLGB1 GOSR1 GOT1 GOT2 GPALPP1 GPI GRB7 GSR GSS GSTO1 GSTP1 GTF2F1 GTF2F2 GTF2I GTF3C2 H4C1 HACD3 HADHA HADHB HBZ HCFC1 HDAC1 HKDC1 HMGA1 HMGB2 HMGB3 HMGXB4 HNRNPA0 HNRNPA2B1 HNRNPA3 HNRNPAB HNRNPD HNRNPF HNRNPH1 HNRNPH2 HNRNPH3 HNRNPK HNRNPL HNRNPM HNRNPR HNRNPU HNRNPUL1 HNRNPUL2 HOXB4 HOXC6 HSD17B10 HSD17B11 HSD17B12 HSD17B4 HSP90AA1 HSP90AB1 HSP90B1 HSPA1A HSPA4 HSPA5 HSPA8 HSPA9 HSPB1 HSPBP1 HSPD1 HSPH1 HYOU1 IARS1 IDH1 IDH2 ILF2 ILF3 IMMT INF2 INTS6 IPO5 IPO7 IQGAP1 ISG20L2 ISYNA1 ITGA6 ITGB4 JPH1 JUP KARS1 KHDRBS1 KHSRP KIF18B KIF20B KIFC1 KLF16 KLF5 KPNA2 KPNA3 KPNB1 KRT18 KTN1 LAD1 LAMP2 LAP3 LARP4B LARS1 LASP1 LBR LCK LCP1 LDHA LDHB LEO1 LETMD1 LGALS1 LGALS3BP LGALS4 LMAN2 LMNA LMNB1 LMO7 LPCAT1 LRPPRC LRRC47 LRRC59 LSG1 LSM14A LSM14B LUC7L2 LYZ MACF1 MAGT1 MAP4K4 MAP7 MAPK1 MARK2 MAT2A MATR3 MAX MBD4 MCM2 MCM3 MCM5 MCM7 MDH2 MDK MFAP1 MKI67 MOGS MORF4L2 MPC2 MPG MPST MRM1 MRPL17 MRPL3 MRPL37 MRPL38 MRPL4 MRPL43 MRPS22 MRPS23 MRPS26 MRPS27 MRPS28 MRPS31 MRPS34 MRPS35 MRPS7 MRPS9 MRTO4 MSH2 MSH6 MSI2 MTDH MTFR2 MTHFD1 MTPAP MTREX MVP MYH14 MYH9 MYL6 NACA NAP1L1 NAT10 NAV2 NCBP1 NDUFA12 NDUFA6 NDUFA8 NDUFA9 NDUFAF2 NDUFAF3 NDUFAF4 NDUFB6 NDUFS3 NEMF NIFK NME1 NMNAT1 NOB1 NOC4L NOL7 NOLC1 NONO NOP10 NOP56 NOP9 NPEPPS NPM1 NSRP1 NSUN2 NSUN5 NUCLEOLIN NUDC NUDT18 NUDT21 NUFIP1 NUMA1 NUP153 NUSAP1 NXF1 OCIAD2 OPA1 OSBPL5 OSBPL8 OSGEP OXA1L P4HB PA2G4 PABPC1 PAFAH1B2 PAICS PAM16 PARP1 PARP4 PCBP1 PCBP2 PCMT1 PCNA PDAP1 PDCD4 PDCD6 PDE12 PDF PDHX PDIA3 PDIA4 PDIA5 PDIA6 PDK3 PDXP PEBP1 PEX11B PEX16 PFN1 PGAM1 PGAM5 PGK1 PGLS PHAX PHB1 PHB2 PHF3 PHF6 PHF8 PHGDH PIK3CA PIK3CB PIK3R1 PIK3R2 PIN4 PINX1 PIP4K2C PKM PKP1 PKP2 PKP3 PLA2G2A PLD1 PLEC PLIN3 PLRG1 PNP POF1B POLDIP3 POLR1F POLRMT PPIA PPIB PPIH PPIL1 PPIL4 PPM1G PPP1CA PPP1CC PPP1R13L PPP2R1A PPP3CA PPP6C PPT1 PRDX1 PRDX2 PRDX3 PRDX4 PRDX6 PRIM2 PRKCSH PRKDC PRMT1 PRMT5 PRPF19 PRPF3 PRPF31 PRPF4 PRPF40A PRPF6 PRPF8 PRRC2A PRRC2B PRRC2C PRTN3 PSMA1 PSMA3 PSMA5 PSMA6 PSMB1 PSMB2 PSMB3 PSMB4 PSMB5 PSMB6 PSMC2 PSMC3 PSMC4 PSMC6 PSMD11 PSMD13 PSMD2 PSMD3 PSMD5 PSMD8 PSME1 PSME2 PSME3 PSPC1 PTBP1 PTCD3 PTDSS1 PTGES2 PTGES3 PTK6 PTPMT1 PUF60 RAB10 RAB11FIP1 RAB14 RAB1A RAB2A RAB5C RAB7A RAB8A RABL6 RACGAP1 RACK1 RAD23B RAD50 RAD51 RAE1 RALA RAN RANBP1 RARS1 RAVER1 RBBP4 RBIS RBM10 RBM14 RBM27 RBM3 RBM47 RCC2 RCN1 RECQL4 RER1 RFC1 RFC2 RFC3 RFC4 RFC5 RIF1 RIOK1 RNMT RPA1 RPL10A RPL11 RPL12 RPL17 RPL22 RPL23 RPL23A RPL24 RPL30 RPL38 RPL6 RPL7 RPL7L1 RPL9 RPLP2 RPN1 RPN2 RPS10 RPS11 RPS13 RPS14 RPS15A RPS16 RPS18 RPS19 RPS20 RPS25 RPS27 RPS3 RPS3A RPS4X RPS5 RPS7 RRBP1 RRP1B RTCB RTN4 RTRAF RUVBL1 RUVBL2 S100A10 S100A11 S100A6 S100A9 SACK1B SACK1F SART1 SBNO1 SCCPDH SCD SCO1 SCO2 SDC1 SDHA SEC16A SEC22B SEC23B SEC61B SEC63 SELENOS SEPTIN7 SEPTIN9 SERBP1 SERPINB1 SETD3 SF1 SF3B1 SF3B2 SF3B3 SF3B5 SF3B6 SFPQ SFSWAP SGPL1 SHMT2 SIRT7 SKIL SLC1A5 SLC25A1 SLC25A11 SLC25A13 SLC25A17 SLC25A3 SLC25A4 SLC25A5 SLC25A6 SLC27A2 SLC27A4 SLC3A2 SLC67A1 SLC7A5 SLIRP SLX9 SMARCA4 SMARCA5 SMARCB1 SMARCC1 SMARCC2 SMARCD2 SMC2 SND1 SNRNP200 SNRPA SNRPA1 SNRPB2 SNRPD1 SNRPD3 SNRPG SNW1 SORBS1 SORD SPATA13 SPATS2 SPATS2L SPINT2 SPOUT1 SPTAN1 SPTBN1 SPTY2D1 SQOR SQSTM1 SRC SRFBP1 SRP14 SRP68 SRP72 SRP9 SRPK1 SRPRB SRSF1 SRSF3 SRSF6 SRSF9 SSB SSBP1 SSR4 SSRP1 STAU1 STOML2 STRAP STT3A SUB1 SUGP1 SUPT16H SUPT20H SURF4 SYMPK SYNCRIP TAF6 TAGLN2 TALDO1 TARDBP TARS1 TBL2 TCF7 TCOF1 TCP1 TECR TFAM TFB1M TFB2M TFG TFRC THAP11 THEM6 THOC2 THOC6 TIMM44 TIMM50 TJP2 TKT TM9SF2 TMA16 TMCO1 TMED9 TMEM126A TMEM214 TMEM33 TMPO TMX2 TNS3 TNS4 TOMM20 TOMM70 TOP1 TOP2A TOP2B TOR1AIP1 TPI1 TPP1 TPP2 TPT1 TRAM1 TRAP1 TRIM25 TRIM28 TRIP12 TRIR TRMT112 TRRAP TSLIG3A TSNARE1 TSPO TST TUBA1C TUBA4A TUBB TUBGCP3 TUFM TXN TXNDC5 U2AF2 U2SURP UBA1 UBAC2 UBAP2 UBAP2L UBASH3B UBE2L3 UBE3C UBR5 UBTF UCHL5 UGP2 UGT1A6 UGT8 UQCRC2 USP7 UTP14A UTP15 UTP18 VAPA VAPB VARS1 VASP VCP VDAC1 VDAC2 VEZF1 VIL1 VWA8 WARS1 WBP11 WDR5 WDR82 XPO1 XRCC3 XRCC5 XRCC6 XRN1 XRN2 YARS1 YTHDF2 YWHAB YWHAE YWHAG YWHAQ YWHAZ ZC3H15 ZC3HAV1 ZCCHC9 ZFPL1 ZFR ZGPAT ZMYND8 ZNF148 ZNF318 ZNF638 ZNF766

Column: 1477-5956-12-41-S1.xlsx-MaxQuant_data-Unnamed_2
Caption: Therefore, this mixed cell lysate was chosen for the first pull-down experiments (Additional file **1**)  Additional file 1Proteomic data. List of captured SH2 proteins  Click here for file
Genes (20): ABL1 BTK CRKL CSK FES FYN GRB2 HCK LCK LYN PIK3R1 PIK3R2 PTK6 PTPN6 STAT3 SYK TEC TNS3 TNS4 YES1

Column: 1477-5956-12-41-S2.xlsx-PD_normal-Unnamed_2
Caption: was immobilized on sepharose beads and pull-down experiments were performed using mixed cell lysates (Colo**2**)  Additional file 2Proteomic data. Pull-down optimization  Click here for file
Genes (1581): AAAS AAK1 AARS1 AASDHPPT ABCB7 ABCD3 ABCE1 ABCF1 ABCF2 ABHD11 ABL1 ABL2 ABRACL ACAA1 ACACA ACAD9 ACADVL ACAT1 ACLY ACO2 ACOT7 ACOX3 ACP1 ACSF3 ACSL1 ACSL3 ACSM3 ACTBL2 ACTG1 ACTL6A ACTN1 ACTN4 ACTR2 ACTR3 ACVR1 ADD1 ADK ADRM1 ADSL ADSS2 AGK AGPS AHCY AHNAK AHSA1 AIFM2 AIMP1 AIMP2 AIP AK1 AK2 AK3 AKR1C3 AKT1 AKT2 AKT3 ALDH16A1 ALDH18A1 ALDH1A1 ALDH1B1 ALDH2 ALDH3A1 ALDH3A2 ALDOA ALG1 ALG5 ALMS1 ALYREF AMPD1 ANAPC1 ANAPC5 ANAPC7 ANKRD22 ANP32A ANP32B ANP32E ANXA1 ANXA11 ANXA3 ANXA4 ANXA5 ANXA6 ANXA7 AP1B1 AP1G1 AP1M1 AP2A1 AP2A2 AP2B1 AP3B1 AP3D1 APEH APEX1 API5 APMAP APRT ARAF ARCN1 ARF4 ARF5 ARFIP1 ARHGAP1 ARHGAP17 ARHGDIA ARHGDIB ARHGEF1 ARHGEF2 ARL1 ARL6 ARPC1A ARPC1B ARPC2 ARPC3 ARPC5 ARPC5L ARRB1 ASH2L ASNS ASS1 ATG7 ATIC ATL2 ATM ATP1A1 ATP2A2 ATP5F1A ATP5F1B ATP5F1C ATP5F1D ATP5ME ATP5MG ATP5MK ATP5PB ATP5PD ATP5PO ATP6V0D1 ATP6V1A ATP6V1B2 ATP6V1E1 ATP6V1H ATXN10 ATXN2L AURKA AURKB AZI2 B2M BABAM2 BAG2 BAG6 BANF1 BAZ1A BCAP31 BCCIP BCL2L13 BCR BID BKGD BLVRB BMP2K BRAF BRIX1 BSG BTF3 BTK BUB1 BUB3 BZW1 BZW2 C10orf90 C1QBP C1orf122 C2CD5 C4orf36 C9orf43 CAB39 CABLES1 CACYBP CAD CALR CALU CAMK2D CAMK2G CAMK4 CAMKK2 CAND1 CANX CAP1 CAPG CAPN1 CAPN2 CAPNS1 CAPRIN1 CAPZA1 CAPZA2 CAPZB CARM1 CARS1 CAT CBFB CBR1 CBS CBX3 CCAR1 CCAR2 CCDC22 CCDC47 CCNA2 CCNB1 CCNB2 CCNE1 CCNE2 CCNH CCNK CCNT1 CCT2 CCT3 CCT4 CCT5 CCT6A CCT7 CCT8 CDC37 CDC42 CDC42BPA CDC42BPB CDC5L CDC73 CDIPT CDK1 CDK12 CDK13 CDK17 CDK2 CDK5 CDK6 CDK7 CDK9 CDR2 CDS2 CEPT1 CERS2 CFAP410 CFL1 CHCHD3 CHEK1 CHID1 CHLSN CHMP4B CHMP7 CHORDC1 CHP1 CIAPIN1 CISD2 CIT CKAP4 CKAP5 CKB CKMT1A CKS1B CKS2 CLIC1 CLIC4 CLK4 CLN6 CLTA CLTC CMPK1 CNBP CNDP2 CNIH4 CNN2 CNOT1 CNOT10 COASY COG5 COG6 COL7A1 COMMD9 COMT COPA COPB1 COPB2 COPE COPG1 COPG2 COPS2 COPS3 COPS4 COPS6 COPS7B COPZ1 COQ8A CORO1A CORO1C CORO7 COTL1 COX4I1 COX6B1 COXFA4 CPNE1 CPSF1 CPSF2 CPSF3 CPSF6 CPSF7 CPT1A CRKL CROCC CS CSDE1 CSE1L CSK CSNK1A1 CSNK1D CSNK1E CSNK1G3 CSNK2A2 CSNK2B CSTB CSTF3 CTNNA1 CTPS1 CTSA CTSB CTSC CTSD CTSZ CTTN CUL3 CUL4B CUTA CYB5R3 CYC1 CYCS CYP51A1 CYRIB DAD1 DAP3 DAZAP1 DBN1 DBNL DCAF7 DCD DCK DCPS DCTD DCTN2 DCTPP1 DCUN1D1 DDB1 DDC DDOST DDR1 DDR2 DDRGK1 DDX1 DDX17 DDX18 DDX20 DDX21 DDX24 DDX47 DDX5 DDX6 DECR1 DEK DERL1 DHCR24 DHCR7 DHX15 DHX36 DHX38 DHX9 DIABLO DIAPH1 DIS3 DKC1 DLAT DLD DLST DMD DNAAF5 DNAH7 DNAJA1 DNAJA2 DNAJA3 DNAJA4 DNAJB1 DNAJC13 DNAJC2 DNAJC9 DNM1L DNM2 DNMT1 DNPH1 DPAGT1 DPF2 DPH2 DPM1 DPP3 DPYSL2 DRG1 DRG2 DSG1 DSP DSTN DTYMK DUT DYNC1H1 DYNC1LI1 DYNLL1 DYNLT1 DYRK1A EBP ECH1 ECHS1 EEF1A2 EEF1B2 EEF1D EEF1G EEF2 EFHD2 EFTUD2 EGFR EIF1 EIF2A EIF2B3 EIF2S1 EIF2S2 EIF3A EIF3B EIF3D EIF3E EIF3F EIF3G EIF3H EIF3I EIF3J EIF3K EIF3L EIF3M EIF4A1 EIF4A2 EIF4B EIF4E EIF4G1 EIF4G2 EIF4H EIF5 EIF5B EIF6 ELAVL1 ELOB ELOC ELOVL1 ELOVL5 ELP3 EMD EML4 ENO1 EPB41L2 EPHA2 EPHA4 EPHB2 EPHB3 EPHB4 EPHB6 EPRS1 ERAP1 ERCC2 ERH ERLIN1 ERLIN2 ERO1A ERP29 ERP44 ESD ESYT1 ESYT2 ETF1 ETFA ETFB EWSR1 EXOC2 EXOC4 EXOSC2 EXOSC5 EZR FABP5 FAF2 FANCI FARSA FARSB FASN FASTKD4 FASTKD5 FAU FDPS FECH FEN1 FER FERMT3 FES FH FIBP FIS1 FKBP10 FKBP1A FKBP3 FKBP4 FKBP8 FLAD1 FLII FLNA FLNB FLOT1 FLOT2 FLT3 FMNL1 FN3K FN3KRP FOXRED1 FRK FSCN1 FUBP1 FUS FYN G3BP1 G6PD GAK GALC GALK1 GANAB GAPDH GAPVD1 GART GCDH GCN1 GDI2 GET3 GFM1 GFPT1 GGCT GGH GLO1 GLOD4 GLRX3 GMDS GMIP GMPS GNAI3 GNB1 GNPNAT1 GOLGA2 GOLPH3 GOLT1B GON7 GOT1 GOT2 GPI GPS1 GRB2 GRB7 GRHPR GRPEL1 GRWD1 GSK3A GSK3B GSKIP GSPT2 GSR GSTK1 GSTO1 GSTP1 GTF2H1 GTF2I H1-10 H1-5 H3C15 H4C1 HACD3 HACL2 HADH HADHA HADHB HAT1 HBZ HCFC1 HCK HDAC1 HDAC2 HDGF HDLBP HEATR1 HINT1 HK1 HK2 HLA-B HM13 HMBS HMGB1 HMGB2 HMGB3 HMOX2 HNRNPA0 HNRNPA2B1 HNRNPA3 HNRNPAB HNRNPD HNRNPF HNRNPH1 HNRNPH2 HNRNPH3 HNRNPK HNRNPL HNRNPM HNRNPR HNRNPU HNRNPUL1 HPRT1 HSD17B10 HSD17B11 HSD17B12 HSD17B4 HSDL2 HSP90AA1 HSP90AB1 HSP90B1 HSPA12A HSPA1A HSPA4 HSPA4L HSPA5 HSPA8 HSPA9 HSPB1 HSPBP1 HSPD1 HSPE1 HSPH1 HUWE1 HYOU1 HYPK IARS1 IDE IDH1 IDH2 IDH3A IDH3B IDI1 IFI35 IGF1R IGF2BP1 IGF2BP3 IKBKE ILF2 ILF3 IMMT IMPDH2 INF2 INSR INTS11 INTS3 IPO11 IPO4 IPO5 IPO7 IPO8 IPO9 IQGAP1 IRAK1 IRAK3 IRAK4 ISOC2 ITGAL ITGB4 ITPA JAK1 JUP KARS1 KATNAL2 KCMF1 KDELR1 KDELR2 KHDRBS1 KHSRP KIF11 KIF2C KIF5B KLHL20 KNTC1 KPNA2 KPNB1 KRT18 KRTCAP2 LAGE3 LAMP1 LAMP2 LAMTOR3 LARP1 LARS1 LATS1 LBR LCK LCP1 LDAH LDHA LDHB LGALS1 LGALS3BP LGALS4 LGMN LIMA1 LIMK1 LIMK2 LMAN2 LMNA LMNB1 LNPEP LONP1 LPCAT1 LRPPRC LRRC47 LRRC59 LSM3 LYAR LYN LYPLA1 LYPLA2 MACF1 MAN2B1 MAP1B MAP2K1 MAP2K2 MAP2K3 MAP2K5 MAP2K6 MAP3K1 MAP3K11 MAP3K2 MAP3K3 MAP3K4 MAP3K6 MAP4 MAP4K1 MAP4K2 MAP4K3 MAP4K5 MAPK1 MAPK14 MAPK15 MAPK3 MAPK8 MAPK9 MAPKAPK2 MAPRE1 MAPRE2 MARCKS MARK2 MARK3 MAT2A MAT2B MATR3 MBD3 MBNL1 MBOAT7 MCCC2 MCM2 MCM3 MCM4 MCM5 MCM6 MCM7 MCTS1 MCUR1 MDH1 MDH2 ME2 MED23 MELK MET METTL1 MGST3 MIF MLEC MMS19 MNAT1 MOGS MON2 MPDU1 MPP1 MPST MRE11 MRI1 MRPL1 MRPL17 MRPL19 MRPL20 MRPL39 MRPL40 MRPL44 MRPL46 MRPL49 MRPS18B MRPS2 MRPS21 MRPS23 MRPS25 MRPS26 MRPS27 MRPS30 MRPS9 MSH2 MSH5 MSH6 MSN MST1R MT-ATP6 MT-CO1 MT-CO2 MT-ND1 MT-ND4 MTDH MTHFD1 MTHFD2 MTOR MTPN MTREX MTX1 MTX2 MVP MYADM MYH10 MYH14 MYH9 MYL4 MYL6 MYLK MYO1C MYO1G MYO6 MYOM3 NAA15 NAE1 NANS NAP1L1 NAPA NAPRT NARS1 NASP NAT10 NAXE NCAPD2 NCAPD3 NCAPH NCBP1 NCKAP1 NCLN NDUFA10 NDUFA8 NDUFA9 NDUFAB1 NDUFB10 NDUFB9 NDUFS1 NDUFS3 NDUFS8 NDUFV2 NEK1 NEK3 NEK9 NIBAN2 NLK NME1 NME3 NMT1 NNT NOLC1 NONO NPAS3 NPEPPS NPM1 NPM3 NQO1 NQO2 NRDC NSDHL NSF NSFL1C NSUN2 NT5C2 NT5DC2 NTPCR NUCB2 NUCLEOLIN NUDC NUDT16L1 NUDT21 NUDT5 NUMA1 NUP155 NUP160 NUP188 NUP205 NUP214 NUP62 NUP93 NUTF2 NXF1 OAT OGT OLA1 OSBPL3 OSBPL8 OSGEP OSTC OSTF1 OTUB1 OXSR1 P3H1 P4HB PA2G4 PABPC1 PABPC4 PABPN1 PACSIN2 PAFAH1B2 PAG1 PAICS PAK2 PAK4 PAPSS1 PARK7 PARP1 PARP16 PATL1 PCBP1 PCK2 PCMT1 PCNA PCNP PDAP1 PDCD10 PDCD4 PDCD5 PDCD6 PDCD6IP PDE12 PDHA1 PDHB PDHX PDIA3 PDIA4 PDIA6 PDK3 PDS5A PDXK PEBP1 PEF1 PFAS PFDN1 PFDN2 PFDN5 PFKL PFKM PFKP PFN1 PGD PGK1 PGLS PGM2 PGRMC1 PGRMC2 PHB1 PHB2 PHGDH PHKB PHKG2 PI4KA PIGS PIGT PIK3CA PIK3CD PIK3R1 PIK3R2 PIM1 PIN1 PIP PIP4K2A PIP4K2C PIR PKM PKMYT1 PKN1 PKN2 PKN3 PLAA PLEC PLEK PLIN3 PLK4 PLS1 PMPCA PMPCB PNP POLD1 POLE3 POLR1B POLR2E POLR3A POLRMT POMP PPA1 PPAT PPIA PPIB PPIF PPIH PPM1F PPM1G PPP1CC PPP1R7 PPP2R1A PPP2R1B PPP2R2A PPP5C PPP6C PPP6R3 PPT1 PRDX1 PRDX2 PRDX3 PRDX4 PRDX5 PRDX6 PRIM2 PRKAA1 PRKAB1 PRKAB2 PRKACA PRKACB PRKAG1 PRKAG2 PRKAR2A PRKCA PRKCB PRKCD PRKCI PRKCQ PRKCSH PRKD2 PRKD3 PRKDC PRKRA PRMT1 PRMT5 PRPF19 PRPF6 PRPF8 PRPH PRPSAP1 PRPSAP2 PSAT1 PSIP1 PSMA1 PSMA2 PSMA3 PSMA4 PSMA5 PSMA6 PSMB1 PSMB2 PSMB3 PSMB4 PSMB5 PSMB6 PSMB8 PSMC1 PSMC2 PSMC3 PSMC4 PSMC5 PSMC6 PSMD1 PSMD11 PSMD12 PSMD13 PSMD14 PSMD2 PSMD3 PSMD5 PSMD6 PSMD7 PSMD8 PSME1 PSME2 PSME3 PSPC1 PTBP1 PTDSS1 PTGES3 PTK2 PTK2B PTK6 PTMA PTPA PTPMT1 PTPN6 PTRH2 PUF60 PUS1 PYCARD PYCR1 PYGB PYGL PYM1 RAB10 RAB14 RAB1A RAB5C RAB7A RACK1 RAD23B RAD50 RAN RANBP1 RANGAP1 RARS1 RASSF5 RBM14 RBM25 RBM3 RCC1 RCC2 RCN1 RDH13 RECQL REEP6 RER1 RET RFC1 RFC3 RFC4 RFC5 RFT1 RHOA RHOT2 RIF1 RIMOC1 RIOK2 RIPK2 RIPK3 RNF213 RNH1 RNPEP RO60 ROCK1 ROCK2 RPA1 RPA3 RPL10A RPL11 RPL12 RPL13 RPL13A RPL14 RPL15 RPL17 RPL18A RPL21 RPL22 RPL23 RPL23A RPL24 RPL27 RPL27A RPL28 RPL29 RPL3 RPL30 RPL31 RPL35 RPL35A RPL36 RPL38 RPL4 RPL5 RPL6 RPL7 RPL7A RPL8 RPL9 RPLP1 RPLP2 RPN1 RPN2 RPS11 RPS12 RPS13 RPS14 RPS15 RPS15A RPS16 RPS18 RPS19 RPS2 RPS20 RPS21 RPS23 RPS24 RPS25 RPS28 RPS29 RPS3 RPS3A RPS4X RPS5 RPS6 RPS6KA1 RPS6KA3 RPS6KA4 RPS6KA5 RPS6KA6 RPS7 RPS8 RPTOR RRBP1 RRM1 RRM2 RRP12 RSL1D1 RSU1 RTCB RTN3 RTN4 RTRAF RTTN RUVBL1 RUVBL2 S100A10 S100A11 S100A6 S100P SACM1L SAE1 SAMHD1 SAMM50 SART3 SCAMP3 SCFD2 SCP2 SCYL2 SDHA SDHB SEC16A SEC22B SEC23A SEC23B SEC24A SEC24C SEC31A SEC61A1 SEC61B SEC61G SERBP1 SERPINB1 SERPINB6 SERPINH1 SET SF3A1 SF3A3 SF3B1 SF3B3 SF3B4 SFN SFPQ SFXN1 SH3BGRL3 SH3GLB1 SHMT2 SIK2 SKIC8 SKP2 SLC16A1 SLC16A3 SLC1A5 SLC25A11 SLC25A3 SLC25A5 SLC27A2 SLC33A1 SLC3A2 SLC75A1 SLC7A5 SLIRP SLK SMARCB1 SMARCC1 SMARCC2 SMC1A SMC2 SMC3 SMC4 SMCHD1 SMPD4 SND1 SNRNP200 SNRNP70 SNRPA SNRPA1 SNRPB2 SNRPD1 SNRPD2 SNRPD3 SNRPE SNRPF SNX2 SNX6 SOAT1 SOD1 SORD SPC24 SPCS3 SPIRE2 SPR SPTAN1 SPTBN1 SPTLC1 SPTLC2 SQOR SRC SRM SRP14 SRP19 SRP68 SRP72 SRP9 SRPK1 SRPRA SRPRB SRSF1 SRSF3 SS18L2 SSB SSBP1 SSR1 SSR3 SSR4 SSRP1 STAT1 STAT3 STAU1 STIP1 STK10 STK11 STK16 STK24 STK3 STK4 STMN1 STMN2 STOM STOML2 STRADA STRAP STT3A STT3B STX1B STXBP1 STXBP2 SUB1 SUCLA2 SUGT1 SUMF2 SUN2 SUPT16H SURF4 SYK SYMPK SYNCRIP SYPL1 TACO1 TAF15 TAGLN2 TALDO1 TANK TAOK1 TAOK2 TAOK3 TARBP1 TARDBP TARS1 TBCA TBCD TBK1 TCERG1 TCHH TCP1 TEC TECR TELO2 TEX10 TEX15 TFAM TFB2M TFCP2 TFG TFRC TGFBR1 TGM2 THEM6 THOC2 THOC3 THOC6 TIA1 TIAL1 TIMM44 TIMM50 TIMM9 TIPRL TK1 TKT TLN1 TM9SF2 TM9SF3 TMA16 TMCO1 TMED10 TMED9 TMEM109 TMEM161A TMEM167A TMEM214 TMEM33 TMEM43 TMOD1 TMOD3 TMPO TMSB10 TMX1 TNK2 TNPO1 TNPO2 TNPO3 TNS3 TNS4 TOLLIP TOM1 TOMM22 TOMM40 TOMM70 TOP1 TOP2A TOP2B TP53RK TP73 TPI1 TPM1 TPM3 TPM4 TPP1 TPP2 TPR TPRKB TPT1 TRAF2 TRAM1 TRAP1 TRIM25 TRIM28 TRIM4 TRIP12 TRIP13 TRMT112 TSN TSNAX TSPO TTI1 TTLL12 TTN TTYH3 TUBA1C TUBA4A TUBAL3 TUBB TUBB3 TUBB4A TUBB4B TUBB6 TUBB8 TUFM TWF2 TXN TXNDC12 TXNDC5 TXNL1 U2AF1 U2AF2 U2SURP UAP1 UBA1 UBA2 UBA6 UBAP2L UBASH3B UBE2I UBE2K UBE2L3 UBE2M UBE2Z UBR4 UCHL1 UCHL3 UFL1 UGDH UGGT1 UGP2 ULK3 ULK4 UMPS UNC93B1 UPF1 UQCR11 UQCRC1 UQCRC2 USO1 USP10 USP11 USP14 USP15 USP39 USP5 USP7 UTS2 VARS1 VASP VAT1 VAV3 VCL VCP VDAC1 VDAC2 VDAC3 VIL1 VIM VKORC1L1 VPS26A VPS29 VPS35 VWA8 WARS1 WASF2 WDFY3 WDR1 WDR36 WDR77 WEE1 WTAP XPNPEP1 XPO1 XPO5 XPO7 XPOT XRCC5 XRCC6 XRN2 YARS1 YBX1 YES1 YIPF5 YWHAB YWHAE YWHAG YWHAH YWHAQ YWHAZ ZC3H15 ZC3HAV1 ZNF185 ZNF207 ZW10
